Paper: PMC3348056
Gene lists read by software from the paper's tables and supplementary files (Rummagene). Names were converted to human gene symbols, whatever the organism studied; row order is not kept.

Column: 1479-5876-10-41.pdf-1-Symbol
Genes (50): ACSBG2, ADGRE1, ADGRV1, ANTXR2, CANX, CASP9, CCNG1, CDA, CLGN, COMMD5, COX6A1, CPAP, CRLF3, CRYBB3, CSDE1, CTSD, DCN, DDX54, DEFB114, DENND11, EMP1, ENPP7, FAHD2B, FCRL3, FLRT1, FOXN3, GOT2, HYLS1, IFITM2, IFNA21, KIR2DL1, KRTAP19-5, LAMB2, LEPROT, LRRC41, NAA50, NEUROD2, NPAS3, OSBPL2, PDXK, PLEKHG6, PLPP7, PRKCB, SCG3, SIGLEC8, TIGD5, TOP3B, TOR1AIP1, UROD, YIF1A

Column: 1479-5876-10-41.pdf-2-KIAA2013
Genes (45): ANKHD1, APOOL, ARSH, CACFD1, CACNB3, CEP104, CFAP298, CLPB, DUSP29, EEF1AKMT3, FBXO32, FOXI1, HAT1, IMP3, ITGB6, KANSL2, KLHL30, KNG1, LYSMD3, MYCL, MYOD1, NOS2, OR51F2, OR6P1, OR7G3, PCSK5, PRDM5, RIMS2, RNPEP, RUNX2, SCGN, SF3A2, SIK2, SLF2, ST13, ST8SIA6, SUSD4, TEPSIN, TMEM268, UBA7, UBL4B, UFSP2, USP54, VDAC3, YBX1

Column: 1479-5876-10-41.pdf-3-Symbol
Genes (49): ABHD2, ADA, AKAP4, ARHGAP5, ATAD2, ATG16L2, BCL2L12, CAPN7, CHKA, CKM, CPT1A, CXCR2, DEGS2, DSG4, DYRK1B, ENO3, GET1, GON4L, GRIN3A, HMGCL, HMGCS1, IFI27L1, IL13RA2, LLGL1, MAP6D1, MT1E, NINJ2, OAS2, OGDHL, OTUD7A, PDCD1, PDYN, PHACTR4, PSMD11, PSMD4, PTGS2, SH3BGRL3, SLC10A5, SLC33A1, SMAP1, SNX17, SYDE1, THUMPD1, TINF2, USP53, VEGFB, WFDC13, ZBED4, ZNF236

Column: 1479-5876-10-41.pdf-4-COQ5
Genes (40): ADCY2, ADH1A, CD164L2, CNOT6, CRAMP1, CTCFL, ELL, ESYT2, EXOSC2, FGF17, FOXK2, GTF2B, HMGN2, HOMER1, INTU, JAML, KIF17, KIF1A, MRPL46, MRPS35, MTIF2, MUC6, NANOGP8, NFXL1, NR1I3, NUP160, PACS1, PAX8, PLAT, PTP4A1, RBM41, SCAMP4, SEC14L5, SENP1, SLIT3, SNF8, TGFBR2, TMEM100, TMEM260, USB1

Column: 1479-5876-10-41.pdf-5-Q96NM1
Genes (8): ARSJ, DUSP5, OR51T1, OR5K1, OR6C1, PRR14L, RPGR, SBDS

Column: 1479-5876-10-41.nxml--Symbol
Caption: 3. Significant genes with their symbols and functions are listed in Tables 3 and **4**  Down-regulated genes in cirrhotic and non-cirrhotic HCV liver biopsy samplesBCL2L12PDCD1OGDHLTHUMPD1AKAP4TINF2VEGFBGRIN3AQ8N9G6ENO3MAP6D1IL13RA2LLGL1SNX17ZNF236ZBED4WRBABHD2ATAD2PSMD11PSMD4SYDE1ATG16L2IL8RBPTGS2FAM14BOAS2DSG4SLC10A5CAPN7MT1EDEGS2CHKAADAHMGCLHMGCS1SH3BGRL3ARHGAP5CKMCPT1AUSP53SLC33A1PDYNNINJ2GON4LPHACTR4OTUD7AQ96NT9WFDC13SMAP1DYRK1BCOQ5MTIF2MRPL46MRPS35PLATSENP1ELLPACS1PTP4A1SNF1LKLOC283116Q5VYG3EXOSC2RBM41ADCY2FGF17ADH1AHOMER1TMEM100FAM62BCRAMP1LFOXK2HMGN2NANOGP8NFXL1NR1I3SNORA32GTF2BPAX8CTCFLEEF1AL3INTUTGFBR2KIF1ANUP160SLIT3AMICA1KIF17SCAMP4MUC6SNF8C14orf101C16orf57Q6PDB4Q6ZMS0Q6ZRH2Q8NB05SEC14L5CD164L2CNOT6Q6YL35Q8N2T9Q96NM1C22orf30SBDSARSJOR51T1OR6C1DUSP5OR5K1RPGR
Genes (98): ABHD2, ADA, ADCY2, ADH1A, AKAP4, ARHGAP5, ARSJ, ATAD2, ATG16L2, BCL2L12, CAPN7, CD164L2, CHKA, CKM, CNOT6, COQ5, CPT1A, CRAMP1, CTCFL, CXCR2, DEGS2, DSG4, DUSP5, DYRK1B, ELL, ENO3, ESYT2, EXOSC2, FGF17, FOXK2, GET1, GON4L, GRIN3A, GTF2B, HMGCL, HMGCS1, HMGN2, HOMER1, IFI27L1, IL13RA2, INTU, JAML, KIF17, KIF1A, LLGL1, MAP6D1, MRPL46, MRPS35, MT1E, MTIF2, MUC6, NANOGP8, NFXL1, NINJ2, NR1I3, NUP160, OAS2, OGDHL, OR51T1, OR5K1, OR6C1, OTUD7A, PACS1, PAX8, PDCD1, PDYN, PHACTR4, PLAT, PRR14L, PSMD11, PSMD4, PTGS2, PTP4A1, RBM41, RPGR, SBDS, SCAMP4, SEC14L5, SENP1, SH3BGRL3, SLC10A5, SLC33A1, SLIT3, SMAP1, SNF8, SNX17, SYDE1, TGFBR2, THUMPD1, TINF2, TMEM100, TMEM260, USB1, USP53, VEGFB, WFDC13, ZBED4, ZNF236
